Gene lists read by software from the paper's tables and supplementary files (Rummagene). Names were converted to human gene symbols, whatever the organism studied; row order is not kept.

Genes (7): CD14, CD209, CD83, CD86, IDO1, IL3RA, NRP1
Column: JLB-110-167.nxml--Antibody
Caption: of antibodies used for phenotypic detection and intracellular cytokine detection are described in Table **1**  Antibodies used in flow cytometryCD14HLA‐DRCD11cCD209CD86CD83CD304CD123IDOTNF‐αIL‐10

Paper: PMC8359402
